Paper: PMC7514982
Source: Rummagene, which extracts columns of genes from supplementary tables. Genes are given as human symbols even where the study used another organism, and not in the table's order.

Column: entropy-21-00494.nxml--F
Caption: in solving large-scale optimization problems. The test results are shown in Table 3 and **Table 4**  Comparison of the optimization results obtained in Test 3 (d=100)F1Stdev.F2F3Stdrv.F4F5F6F7F8F9F10F11F12F13
Genes (10): ATP5PF, F10, F11, F12, F2, F3, F5, F7, F8, F9
